Gene lists read by software from the paper's tables and supplementary files (Rummagene). Names were converted to human gene symbols, whatever the organism studied; row order is not kept.

Genes (8): HSPB8 SELENON DYSF SMCHD1 LPIN1 RYR1 AMPD1 DES
Column: ENE-28-647-s001.docx-0-Table_1_Variants_of_uncertain_significance_found_in_the_subgroup_of_121_patients_with_a_presumed_genetic_susceptibility_2
Caption: 16 different genes were found, all considered to be variants of uncertain significance (Data **S1**)  Table S1. Variants of uncertain significance  Click here for additional data file

Paper: PMC7821272
